Source: Rummagene, which extracts columns of genes from supplementary tables. Genes are given as human symbols even where the study used another organism, and not in the table's order.

Genes (15): RPS27, RPS18, RPS20, RPS25, RPS16, RPS19, RPS29, RPS21, RPS23, RPS17, RPS24, RPS26, RPS5, RPS15, RPS28
Column: ANIE-64-e202512618-s001.docx-0-Page

Paper: PMC12402833
